Source: Rummagene, which extracts columns of genes from supplementary tables. Genes are given as human symbols even where the study used another organism, and not in the table's order.

Genes (12): MT-ATP6, MT-ATP8, MT-CO1, MT-CO2, MT-CO3, MT-ND1, MT-ND2, MT-ND3, MT-ND4, MT-ND4L, MT-ND5, MT-ND6
Column: peerj-12-17314-s001.docx-2-Gene

Paper: PMC11127644
